Paper: PMC7201505
Gene lists read by software from the paper's tables and supplementary files (Rummagene). Names were converted to human gene symbols, whatever the organism studied; row order is not kept.

Column: BMRI2020-6539398.nxml--Gene_i_symbol
Caption: process described in Materials and Methods, when we selected the first 7 gene pairs (**Table 2**)  The 7 top-ranked gene pairsMED24IFI27UQCRC1PCCBCUL1RPL39LBCKDHA
Genes (7): PGRMC1, ZNF185, KREMEN1, KIAA0232, NOD2, CREB5, NDFIP2

Column: BMRI2020-6539398.nxml--Gene_j_symbol
Caption: process described in Materials and Methods, when we selected the first 7 gene pairs (**Table 2**)  The 7 top-ranked gene pairsMED24IFI27UQCRC1PCCBCUL1RPL39LBCKDHA
Genes (7): CUL1, PCCB, BCKDHA, UQCRC1, IFI27, RPL39L, MED24
